Paper: PMC13696156
Gene lists read by software from the paper's tables and supplementary files (Rummagene). Names were converted to human gene symbols, whatever the organism studied; row order is not kept.

Column: JCSM-17-e70411-s001.docx-11-Gene
Genes (19): LRRC49, PPP4R4, EPB41, RASSF4, GDA, IFT22, CHCHD6, CETN2, VXN, FASTKD1, SSTR1, SECISBP2, NCOA3, DIS3L2, TUBB2A, SYCP2, EEPD1, DTNBP1, SYNE4
